Paper: PMC5338030
Gene lists read by software from the paper's tables and supplementary files (Rummagene). Names were converted to human gene symbols, whatever the organism studied; row order is not kept.

Column: srep43732-s2.xls-Table_S2-Unnamed_8
Caption: Supplemental Table 2
Genes (1761): A1BG, A2M, AAR2, AASDH, ABAT, ABCA1, ABCA6, ABCB9, ABCE1, ABCF1, ABHD14B, ABI3BP, ABRACL, ACAD10, ACAT1, ACE, ACMSD, ACOT6, ACOXL, ACSF3, ACTA1, ACTA2, ACTB, ACTBL2, ACTC1, ACTG1, ACTN1, ACTN2, ACTN3, ACTN4, ACTR2, ACTR3, ACTR3B, ADA2, ADAMTS13, ADAMTS18, ADAMTSL2, ADAMTSL4, ADCY3, ADGRA2, ADGRB2, ADGRB3, ADGRF5, ADGRG6, ADGRG7, ADGRL4, ADGRV1, ADH6, ADIPOQ, ADPRS, AFG2B, AFM, AGA, AGAP2, AGO2, AGPAT1, AGPS, AGT, AHSG, AHSP, AIM2, AK1, AKAP13, AKAP9, AKR1B1, AKR1B15, AKR7A2, ALAD, ALB, ALCAM, ALDH5A1, ALDOA, ALDOB, ALDOC, ALKBH8, ALPL, AMBP, AMH, AMY1A, AMY2A, ANAPC5, ANG, ANGPTL3, ANGPTL6, ANGPTL8, ANK3, ANKEF1, ANKRD12, ANKRD36C, ANKRD53, ANKRD61, ANKZF1, ANO4, ANPEP, ANXA1, ANXA2, ANXA3, ANXA4, AOC3, APBB1, APC2, APCS, APEX1, APLP1, APMAP, APOA1, APOA2, APOA4, APOB, APOC1, APOC2, APOC3, APOC4, APOD, APOE, APOF, APOH, APOL1, APOL5, APOM, APP, APPL2, APRT, ARAP1, ARAP3, ARF3, ARFGEF1, ARFGEF2, ARFGEF3, ARG1, ARHGAP1, ARHGAP21, ARHGAP40, ARHGAP5, ARHGDIA, ARHGDIB, ARHGEF10, ARHGEF10L, ARHGEF28, ARMC9, ARPC1A, ARPC2, ARPC3, ARPC4, ARPC5, ART3, ART5, ASAP2, ASCC3, ASGR2, ASPG, ASPM, ASPN, ATF6, ATF6B, ATG13, ATG16L2, ATP11C, ATP12A, ATP1B1, ATP2A1, ATP2C2, ATP9B, ATRN, ATRNL1, AUNIP, AVIL, AXL, AZGP1, B2M, B3GNT2, B3GNT8, B4GALT1, BARHL1, BASP1, BAZ2B, BCHE, BIN2, BLM, BLMH, BLTP1, BLTP3B, BLVRA, BLVRB, BMP1, BPIFB6, BRCA2, BST1, BTBD18, BTD, C10orf67, C1QA, C1QB, C1QC, C1R, C1RL, C1S, C1orf162, C1orf87, C2, C3, C3orf80, C4A, C4B, C4BPA, C4BPB, C5, C5AR1, C6, C7, C8A, C8B, C8G, C9, CA1, CA2, CA3, CACNA1B, CACNA1D, CACNA2D1, CALD1, CALM1, CALML3, CALR, CALR3, CALU, CAMP, CAMSAP3, CAP1, CAP2, CAPS2, CAPZA1, CAPZA2, CARD8, CARMIL1, CARMIL2, CARS2, CASKIN2, CASP10, CAT, CATSPERB, CATSPERE, CAVIN2, CCDC126, CCDC178, CCDC18, CCDC183, CCDC185, CCDC30, CCDC57, CCDC82, CCER1, CCL14, CCL15, CCL16, CCN2, CCNB3, CCND2, CCNT1, CCNT2, CCT2, CD109, CD14, CD163, CD226, CD40LG, CD44, CD59, CD5L, CD84, CD93, CDC23, CDC27, CDC42BPA, CDH1, CDH11, CDH13, CDH2, CDH5, CDHR3, CDK16, CDKL5, CDSN, CEACAM1, CEACAM18, CEACAM5, CEMIP, CENPE, CENPN, CENPP, CEP112, CEP170B, CEP290, CEP55, CEP63, CEP83, CES1, CES4A, CFAP221, CFAP43, CFAP46, CFAP54, CFB, CFD, CFH, CFHR1, CFHR2, CFHR3, CFHR5, CFI, CFL1, CFL2, CFP, CHAD, CHD3, CHD4, CHGB, CHI3L1, CHIT1, CHL1, CIMIP1, CKAP4, CLASP1, CLASP2, CLC, CLDN10, CLEC3B, CLGN, CLIC1, CLIC2, CLIC6, CLN5, CLSTN1, CLSTN2, CLTC, CLTCL1, CLU, CMYA5, CNDP1, CNGB1, CNN2, CNOT1, CNOT12, CNPPD1, CNTFR, CNTLN, CNTN1, CNTN4, CNTN5, COBLL1, COG1, COG4, COG5, COL10A1, COL11A2, COL15A1, COL18A1, COL1A1, COL24A1, COL25A1, COL2A1, COL4A2, COL5A2, COL5A3, COL6A1, COL6A3, COLEC10, COLEC11, COLEC12, COMMD9, COMP, CORO1A, CORO1B, CORO1C, CORO2B, COTL1, CP, CPA2, CPB2, CPD, CPLANE1, CPN1, CPN2, CPNE7, CPQ, CPSF6, CPZ, CR1, CR2, CREBBP, CREG2, CRHBP, CRIP2, CRISP3, CRKL, CROCC, CRP, CRTAC1, CRYAB, CSF1R, CSRP1, CST3, CSTA, CSTB, CTBS, CTNNAL1, CTNND2, CTPS2, CTSA, CTSB, CTSC, CTSD, CTSF, CTSG, CTSH, CTSS, CUL4A, CUTA, CXCL1, CYB5R3, CYCS, CYFIP2, CYP3A43, CYRIB, DBH, DBI, DBN1, DBNL, DCD, DCLK2, DDAH1, DDO, DDT, DDX54, DEFA1, DEFA3, DEFB125, DENND2A, DENND2B, DERL3, DES, DEUP1, DGKZ, DHRS7C, DHX57, DIAPH1, DKK3, DLG5, DMP1, DMRTA2, DNAH1, DNAH11, DNAH12, DNAH14, DNAH2, DNAH3, DNAH6, DNAH7, DNAH8, DNAJA4, DNAJB4, DNAJC3, DNMBP, DOC2A, DOCK10, DOP1A, DOP1B, DPEP2, DPEP3, DPP4, DPP8, DPY19L2, DRD1, DSC1, DSC3, DSCAM, DSG1, DSG2, DSG4, DSP, DST, DSTYK, DYNC1H1, DYNC1LI1, DYNC2H1, DYNLL2, DYNLT3, DYSF, ECHDC3, ECM1, ECM2, EDDM3A, EEF1A2, EEF1G, EEF2K, EFCAB6, EFEMP1, EFHC2, EFHD2, EFNB1, EGF, EGFR, EHD1, EHD3, EHMT1, EID3, EIF2B4, EIF4A2, EIF5A2, EIF5B, ELAC1, ELOVL5, EMC4, EML2, EMSY, ENDOD1, ENG, ENO1, ENO2, ENO3, ENPP2, ENTPD8, EP300, EP400, EPG5, EPHA1, EPHA10, EPHA4, EPPK1, EPS8L3, EPX, ERAP1, ERBB3, ERICH3, ERICH6, ESAM, EVA1C, EVC, EVPL, EXOC1, EXOC3, EXOC7, EXOSC2, EXPH5, EXT1, EXT2, EXTL2, EZR, F10, F11, F12, F13A1, F13B, F2, F5, F7, F8, F9, FAAP24, FABP5, FABP6, FAH, FAM120B, FAM120C, FAM124A, FAM156A, FAM199X, FAM20C, FAM228B, FAM3C, FAM81B, FAM89A, FAM91A1, FAN1, FANCI, FASTKD4, FBL, FBLN1, FBXL13, FBXL15, FBXO42, FBXO45, FBXW10, FCGBP, FCGR2A, FCGR2C, FCGR3A, FCGR3B, FCN2, FCN3, FCSK, FER1L5, FER1L6, FERMT3, FETUB, FGA, FGB, FGD4, FGFR1, FGG, FGL2, FHIP2B, FHL1, FILIP1, FKBP1A, FKBP2, FLNA, FLNC, FLYWCH1, FMNL1, FN1, FNDC3A, FNIP2, FOCAD, FOLR2, FOXF2, FOXK1, FRMD3, FRMPD1, FRMPD2, FRMPD3, FRYL, FSIP2, FSTL1, FTL, FUCA1, FUCA2, FUOM, GAB3, GADD45A, GALNT7, GANAB, GAPDH, GATA6, GBE1, GC, GDI1, GDI2, GEMIN6, GET3, GFAP, GFOD1, GGH, GGT5, GHSR, GIMAP8, GINS3, GLG1, GLIPR2, GLRX, GLUD1, GM2A, GMFG, GNB5, GNPTG, GOLGA5, GOLM1, GOT1, GP1BA, GP5, GP6, GPC5, GPHRB, GPI, GPLD1, GPNMB, GPR174, GPR39, GPX3, GPX6, GRAP2, GREB1, GRHL2, GRK2, GRN, GRP, GSDME, GSN, GSS, GSTO1, GSTP1, GTPBP6, GUCA2A, GUCY2C, GUCY2F, GXYLT1, GZF1, H1-2, H1-3, H1-4, H1-5, H1-6, H2AJ, H2AX, H2AZ2, H2BC14, H2BC18, H2BC26, H3C1, H4C1, H6PD, HABP2, HBA1, HBB, HBD, HBE1, HBG1, HBG2, HBZ, HDAC5, HEATR3, HEATR5B, HECTD4, HEG1, HEPH, HEPHL1, HEXA, HEXB, HGFAC, HIPK3, HIVEP3, HLA-A, HLA-B, HLA-C, HLA-DQA1, HLA-DRA, HMBS, HMCN1, HMGB1, HMGB2, HNRNPA1, HNRNPA1L2, HNRNPA2B1, HNRNPC, HNRNPCL1, HNRNPK, HOOK2, HOXA3, HOXB5, HP, HPCAL1, HPGD, HPR, HPRT1, HPS4, HPSE, HPX, HRG, HRH4, HRNR, HSD11B1, HSD17B1, HSDL2, HSP90AA1, HSP90AB1, HSP90B1, HSPA12B, HSPA14, HSPA1A, HSPA1L, HSPA2, HSPA4, HSPA5, HSPA6, HSPA8, HSPB1, HSPG2, HTATSF1, HYDIN, HYI, HYOU1, ICAM1, ICAM2, ICOSLG, IDH1, IDS, IFRD2, IGF1, IGF2, IGF2R, IGFALS, IGFBP1, IGFBP2, IGFBP3, IGFBP4, IGFBP5, IGFBP6, IGLL5, IGSF1, IGSF22, IL17RC, IL1R2, IL1RAP, IL6R, IL6ST, ILF3, ILK, IMMT, IMPA1, IMPG2, INKA2, INPP5D, INPP5F, INSR, INTU, IQCN, IRF2BP2, IRGC, ISLR, ITGA6, ITGAM, ITGB1BP1, ITGB6, ITIH1, ITIH2, ITIH3, ITIH4, ITM2B, ITPKA, ITPR3, ITPRID2, ITSN1, IVL, JAG1, JAKMIP3, JUP, KALRN, KANK2, KANSL3, KBTBD6, KCNAB3, KCNB1, KCNMA1, KCNQ5, KCTD19, KCTD8, KDM2B, KDM3B, KIAA1549L, KIDINS220, KIF15, KIF21B, KIF22, KIF2A, KIF2C, KIF3A, KIF5A, KIN, KIR2DL1, KIR2DL5A, KIT, KLC3, KLHL13, KLHL2, KLHL42, KLK4, KLKB1, KMT2C, KMT5B, KMT5C, KNG1, KNTC1, KPRP, KRT1, KRT10, KRT12, KRT13, KRT14, KRT15, KRT16, KRT17, KRT19, KRT2, KRT24, KRT25, KRT26, KRT27, KRT28, KRT3, KRT31, KRT4, KRT5, KRT6A, KRT6B, KRT6C, KRT7, KRT72, KRT73, KRT74, KRT75, KRT76, KRT77, KRT79, KRT8, KRT83, KRT86, KRT9, LAMA2, LAMA3, LAMB1, LAMB3, LAMB4, LAMP1, LAMP2, LAMTOR4, LAP3, LASP1, LAT, LBP, LCA5, LCAT, LCE1D, LCMT2, LCN2, LCP1, LCP2, LDHA, LDHAL6A, LDHAL6B, LDHB, LDHC, LDLR, LECT2, LEFTY1, LEFTY2, LEMD1, LGALS1, LGALS3BP, LGALS7, LGALSL, LHFPL6, LIMS1, LIMS2, LINGO4, LIPC, LIPM, LMAN1, LMAN2, LMNA, LMNB1, LNPEP, LNX2, LOXHD1, LPA, LRCH3, LRFN3, LRG1, LRIG2, LRP1, LRP6, LRRC15, LRRC25, LRRC7, LRRCC1, LRRN1, LRTOMT, LTA4H, LTBP1, LTF, LUM, LUZP2, LXN, LY6G6F, LY9, LYST, LYVE1, LYZ, MAB21L4, MACF1, MACROD2, MAGED2, MAML3, MAN1A1, MAN1C1, MAN2A1, MAN2A2, MANF, MAP3K21, MAP3K5, MAP4K1, MAP4K4, MAP7D3, MAPRE1, MAPRE2, MARCHF3, MARCO, MARF1, MASP1, MASP2, MAST1, MAST2, MAU2, MBD2, MBL2, MCAM, MCM7, MCTP1, MDH1, MDN1, MED12L, MED23, MEGF8, MET, METTL2A, MEX3D, MFAP4, MFN2, MGAT1, MGAT2, MIDEAS, MIF, MINAR1, MINPP1, MIPEP, MLXIP, MLYCD, MMP11, MMP8, MMRN1, MMRN2, MMS19, MNDA, MOB1A, MORN4, MOV10, MPEG1, MPO, MPP1, MRC1, MRNIP, MROH2A, MRPL4, MSH2, MSLN, MSN, MST1, MSTN, MTCL1, MTERF2, MTHFD2, MTHFD2L, MTO1, MTPN, MTUS1, MUC16, MUC3A, MUC4, MYH15, MYH6, MYH9, MYL12A, MYL12B, MYL6, MYO15A, MYO18B, MYO3A, MYO5C, MYO9A, MYOM3, N4BP2, NAA25, NAGS, NAIP, NAP1L1, NAP1L4, NAT16, NBEA, NCAM1, NCAM2, NCAPG2, NCDN, NCEH1, NCK1, NCK2, NCOR1, NDUFB6, NEDD8, NEFL, NEK5, NEK8, NELL2, NES, NEUROD2, NEXN, NF1, NFATC3, NHERF1, NID1, NID2, NKAPL, NKD2, NKRF, NKX1-2, NLRC5, NLRP5, NME1, NME2, NOC2L, NOL11, NOS3, NOTCH3, NPC2, NPHP4, NPR2, NPTN, NRCAM, NRDE2, NRP1, NRP2, NTRK2, NUCB1, NUCLEOLIN, NUP133, NUP188, NUP210, NUP210L, NUTF2, OAF, OBSCN, OGN, OIT3, OLA1, OLFM1, OMD, OMG, OR10S1, OR10T2, OR2F2, OR2J2, OR51A7, OR52A1, OR5D13, OR5D14, OR5H6, OR6C75, OR7C1, OR8K1, ORC1, ORC4, ORM1, ORM2, OSBPL6, OSCAR, OSTF1, OTOA, P4HB, PABPC1, PACSIN2, PADI2, PAFAH1B2, PALD1, PAM, PARD3, PARK7, PARVB, PAX5, PCARE, PCBP1, PCBP4, PCDH1, PCDH11X, PCDHB12, PCDHB5, PCDHGA2, PCDHGA3, PCDHGB4, PCGF3, PCNT, PCNX3, PCOLCE, PCSK1N, PCSK9, PCYOX1, PDAP1, PDCD1LG2, PDE4DIP, PDE5A, PDGFRB, PDIA3, PDIA4, PDIA6, PDLIM1, PDLIM5, PDS5A, PEBP1, PEPD, PER3, PEX1, PF4, PF4V1, PFN1, PGAM1, PGD, PGK1, PGK2, PGLYRP1, PGLYRP2, PGM2, PHLDB2, PHLPP1, PHLPP2, PI16, PIEZO2, PIH1D1, PIP4K2A, PKD1, PKLR, PKM, PKNOX1, PKP1, PKP4, PLA2G15, PLA2G4E, PLA2G6, PLAT, PLCG1, PLEK, PLEKHF2, PLEKHG4B, PLET1, PLG, PLGLB1, PLGLB2, PLIN4, PLIN5, PLK4, PLOD2, PLOD3, PLS1, PLS3, PLTP, PLXDC2, PLXNA4, PLXNB1, PLXNB2, PLXNB3, PNP, PNPLA4, PNPLA5, POGLUT2, POLD1, POMGNT1, PON1, PON3, POSTN, POTEE, POTEF, POTEI, POTEJ, POTEM, PPBP, PPCS, PPFIA4, PPIA, PPIAL4A, PPIAL4G, PPIB, PPIH, PPP1R12A, PPP1R9A, PPP1R9B, PPP2R2D, PPP2R3B, PPP2R3C, PPP2R5D, PRAC1, PRAP1, PRCP, PRDM10, PRDM7, PRDX1, PRDX2, PRDX6, PRF1, PRG2, PRG4, PRIM2, PRKCSH, PRKDC, PRMT5, PROC, PROCR, PROKR1, PROS1, PROZ, PRPF8, PRR11, PRR14L, PRSS23, PRSS3, PRSS35, PRSS55, PSAP, PSAPL1, PSMA1, PSMA2, PSMA3, PSMA4, PSMA5, PSMA7, PSMA8, PSMB1, PSMB2, PSMB4, PSMB8, PSMC2, PSMC3, PSMD2, PSME1, PSME2, PTAR1, PTBP1, PTGDS, PTGER3, PTGFR, PTPA, PTPN6, PTPRF, PTPRG, PTPRJ, PTPRK, PTPRM, PTPRQ, PTPRS, PTPRZ1, PVR, PYCARD, PYGB, PYGL, PZP, QPCT, QSOX1, RAB11B, RAB14, RAB27B, RAB3C, RAB7A, RABGGTA, RACK1, RAD23B, RAD50, RAD51C, RAD54L2, RALGAPA1, RALGAPB, RAN, RAP1GDS1, RAPGEF6, RAPH1, RARRES2, RASAL2, RB1CC1, RBBP4, RBBP5, RBFA, RBKS, RBM44, RBM5, RBMX, RBMXL2, RBP3, RBP4, REG1A, REG1B, REG3A, RFX6, RGS18, RIGI, RIMS1, RIMS2, RIPK1, RIPOR3, RMI1, RNASE1, RNASE2, RNASE4, RNF169, RNF17, RNF213, RNF216, RNMT, ROBO1, ROBO2, ROBO4, ROCK2, RP1, RP1L1, RPA4, RPL21, RPLP2, RPS19, RPS27A, RPTN, RRBP1, RSL24D1, RSPH9, RSPO4, RSU1, RTL4, RTN4, RUFY4, RYR1, S100A11, S100A12, S100A4, S100A6, S100A8, S100A9, SAA1, SAA2, SAA4, SACS, SAXO6, SCG3, SCGB1A1, SCIMP, SCIN, SCN11A, SCN3A, SDAD1, SDK2, SELE, SELENBP1, SELENOP, SELL, SELP, SELPLG, SEMA4B, SERPINA1, SERPINA10, SERPINA11, SERPINA3, SERPINA4, SERPINA5, SERPINA6, SERPINA7, SERPINB1, SERPINB3, SERPINB5, SERPINC1, SERPIND1, SERPINE1, SERPINE2, SERPINF1, SERPINF2, SERPING1, SERPINI2, SERTAD2, SET, SFN, SFRP1, SFXN2, SH3BGRL, SH3BGRL2, SH3BGRL3, SH3BP1, SH3TC2, SHANK1, SHBG, SHCBP1, SHOC1, SHOX2, SIAE, SIL1, SIN3B, SIRPB1, SLC12A8, SLC13A3, SLC16A9, SLC1A7, SLC25A12, SLC25A18, SLC26A1, SLC26A4, SLC2A2, SLC35B3, SLC3A2, SLC44A1, SLC47A2, SLC4A5, SLC5A5, SLC5A6, SLC75A1, SLC9A3, SLC9C1, SLITRK6, SLPI, SMARCA5, SMARCC1, SMC2, SMC4, SMS, SMYD2, SNCA, SNX9, SOD1, SOD2, SOD3, SORL1, SP140L, SPAG1, SPARC, SPARCL1, SPINK1, SPINK5, SPP1, SPP2, SPTAN1, SPTB, SPTBN2, SPTBN4, SRGAP1, SRGAP3, SRGN, SSC5D, SSH1, SSTR1, ST13, ST3GAL6, ST6GAL1, STAMBP, STARD9, STAT2, STEAP1, STIM1, STIP1, STK31, STOX2, STRBP, STS, STX11, STX12, STX7, SUB1, SUMO4, SUN2, SUPT16H, SUZ12, SVEP1, SYNE1, SYNE2, SYNJ2BP, SYT15, SYT3, SZT2, TACC2, TACR3, TAFA2, TAGLN2, TAGLN3, TALDO1, TAMM41, TANC2, TASOR, TBC1D23, TBC1D2B, TBC1D5, TBC1D9, TBC1D9B, TBCA, TBX15, TBX21, TBXA2R, TCF20, TCHHL1, TCN2, TDP2, TEFM, TENM4, TEP1, TET1, TET2, TEX15, TEX2, TFPI, TFRC, TG, TGFB1, TGFBI, TGFBRAP1, TGIF2LX, TGM7, THADA, THBS1, THBS2, THBS3, THBS4, THOC6, TIGD7, TIMP1, TIPARP, TIPE2, TKT, TLN1, TLN2, TLR4, TLR6, TMCC2, TMCO6, TMEFF2, TMEM106B, TMEM116, TMEM126B, TMEM131, TMEM132D, TMEM260, TMEM67, TMEM9, TMPO, TMPRSS12, TMPRSS6, TMSB10, TMSB4X, TNC, TNFSF12, TNFSF15, TNS4, TNXB, TPI1, TPM1, TPM2, TPM3, TPM4, TPP1, TPR, TPSB2, TPT1, TRAF2, TRAF3IP2, TRAP1, TREML1, TRIM17, TRIM2, TRIM24, TRIM29, TRIM31, TRIM32, TRIM33, TRIP11, TRMT1, TRMT6, TRNAU1AP, TRNT1, TRPC5, TRPM6, TRRAP, TSGA10, TSHZ3, TSR3, TTC16, TTC28, TTC39C, TTN, TTR, TUBA1B, TUBA1C, TUBA4A, TUBB2A, TUBB2B, TUBGCP2, TULP4, TWF2, TXN, TXNDC17, TXNDC5, TXNL1, TXNRD3, U2SURP, UBA1, UBA52, UBE2K, UBE2L3, UBE2L6, UBE2N, UBE2O, UBE2V1, UBE2V2, UBE3B, UBN2, UBR1, UBR3, UBR4, UBR5, UBTF, UCHL3, UGGT2, UGT2B17, UMOD, UNC13D, USF3, USP14, USP21, USP24, USP32, USP33, USP49, USP9X, UTP14A, UTS2, VASN, VASP, VCAM1, VCAN, VCL, VCP, VEZT, VIM, VIRMA, VNN1, VPS13B, VPS45, VPS4A, VTN, VWF, WDHD1, WDR1, WDR44, WNK3, WNT5A, WTAP, WWC1, XKRX, XYLT2, YWHAB, YWHAE, YWHAG, YWHAQ, YWHAZ, YY1AP1, ZCCHC2, ZDHHC24, ZFAND4, ZFHX2, ZFHX3, ZFHX4, ZFP62, ZNF106, ZNF211, ZNF268, ZNF277, ZNF384, ZNF408, ZNF45, ZNF473, ZNF507, ZNF510, ZNF532, ZNF589, ZNF623, ZNF638, ZNF649, ZNF684, ZNF732, ZNF773, ZNF804A, ZNF830, ZNHIT1, ZW10, ZYG11A, ZYX, ZZEF1

Column: srep43732.nxml--Gene_name
Caption: in the acute phase compared to the recovery phase were selected as KD-related proteins (**Table 1**)  Upregulated and downregulated proteins in the acute phase of KD identified by label-free relative quantitation analysis with shotgun LC-MS/MS analysisCPC1RPLGCFBSERPINA3AGTC9LRG1APOBSERPING1C1SC4AC4BSAA1C7LBPVCAM1AZGP1ITIH3ITIH4RBP4AHSGGSNAPOA4ITIH2ITIH1
Genes (26): AGT, AHSG, APOA4, APOB, AZGP1, C1R, C1S, C4A, C4B, C7, C9, CFB, CP, GSN, ITIH1, ITIH2, ITIH3, ITIH4, LBP, LRG1, PLG, RBP4, SAA1, SERPINA3, SERPING1, VCAM1
